Paper: PMC12176863
Gene lists read by software from the paper's tables and supplementary files (Rummagene). Names were converted to human gene symbols, whatever the organism studied; row order is not kept.

Column: DataSheet1.docx-1-Custom_23-Plex_Kit_1
Genes (9): CCL23, CCL3, CCL8, CXCL2, IL11, IL1RN, IL6, S100A9, TNF

Column: DataSheet1.docx-1-Custom_23-Plex_Kit_2
Genes (8): CCL24, CCL4, CXCL10, HGF, IL10, IL2, MFGE8, S100B

Column: DataSheet1.docx-1-Custom_23-Plex_Kit_3
Genes (10): CCL13, CD40, CXCL16, EGF, IFNG, IGFBP4, IL13, IL18, IL4, TGFA
